Paper: PMC13812756
Source: Rummagene, which extracts columns of genes from supplementary tables. Genes are given as human symbols even where the study used another organism, and not in the table's order.

Column: v1.xml-Table_1-TAAs
Genes (6): CD276, GPC2, L1CAM, NCAM1, PHOX2B, PRAME

Column: v1.xml-Table_3-TAA
Genes (5): ALK, CD276, GPC2, L1CAM, PHOX2B
